Gene lists read by software from the paper's tables and supplementary files (Rummagene). Names were converted to human gene symbols, whatever the organism studied; row order is not kept.

Genes (8): WHR1, PRB3, BAG6, PPT2, GPANK1, MSH5, C6orf47, CLIC1
Column: fpls-16-1566514.nxml-Table_1-Genotype_no; fpls-16-1566514.nxml-Table_7-No; fpls-16-1566514.nxml-Table_9-No

Genes (10): C6orf47, BAG6, GPANK1, DNASE1L3, WHR1, PPT2, GMNN, MSH5, CLIC1, PRB3
Column: fpls-16-1566514.nxml-Table_3-No

Genes (9): CLIC1, BAG6, MSH5, C6orf47, WHR1, GPANK1, PPT2, GMNN, PRB3
Column: fpls-16-1566514.nxml-Table_5-No

Paper: PMC12170576
